Paper: PMC5886296
Gene lists read by software from the paper's tables and supplementary files (Rummagene). Names were converted to human gene symbols, whatever the organism studied; row order is not kept.

Column: ddx422.nxml--Protein_symbol
Caption: N-terminal TAP-tagged wild-type and p.Phe191 mutant DNAAF1 to identify interacting proteins by mass spectrometry (**Table 1**)  Proteins identified by SF-TAP pull-downs with DNAAF1 p.Leu191 wild-type or p.Phe191 mutant proteins: Unique peptides (>5 for each protein) were identified by mass spectrometry, in at least two out of three biological replicates. Results are ordered from the highest to lowest number of pulled-down peptides. Statistically significant differences in peptide numbers for wild-type compared to mutant pull-downs are indicated (Chi-squared test; n.s. not significant, *P = 0.05, ****P = 0.0001; for n = 3 biological replicates). Log-fold changes of mutant to wildtype protein levels are also shown, where a negative value indicates an increased association with wildtype protein and a positive value indicates an increased association with the mutant protein. A “+” indicates exclusive binding of that protein species to the p.Phe191 mutant protein. Several proteins of the chaperonin containing TCP1 (CCT) complex also associated with the mutant protein only, but have been removed for brevity. Further details are available in Supplementary Material, Table S2DNAAF1HSPA9HSPA8HSPA1AHSPA5ACACARUVBL1TUBB4BTUBA1BRUVBL2ACTBUBA52PCTUBBSLC25A5EEF1A1CCT6AATP5A1HSPA6HSP90AA1SUGT1
Genes (21): TUBB, DNAAF1, EEF1A1, RUVBL1, HSPA6, HSPA1A, ACTB, ACACA, HSP90AA1, CCT6A, TUBB4B, HSPA5, SLC25A5, UBA52, HSPA8, ATP5F1A, TUBA1B, RUVBL2, PC, HSPA9, SUGT1
